Source: Rummagene, which extracts columns of genes from supplementary tables. Genes are given as human symbols even where the study used another organism, and not in the table's order.

Genes (18): CTNNB1 CYP7A1 DSCAM DSCAML1 FOXO3 INSIG1 LRP6 MAP2K5 MAPK7 MFSD2A MRTFB SCAP SH3TC2 SMAD3 SREBF1 SREBF2 TGFB1 WNT3A
Column: ijms-23-11534.nxml--Upstream_Regulator
Caption: predicted activated and inhibited upstream regulators in SZ95 sebocytes by PM2.5 are listed in **Table 2**  Upstream regulators of DEGs. The top upstream regulators of DEGs (|fold changes| > 1.5, p-value < 0.01) in PM2.5 -treated SZ95 sebocytes were analyzed with IPA. Activation z-score indicates the predicted activation (positive value) or inhibition (negative value) of the upstream regulator. The p-value of overlap indicates the statistical significance of the overlap of the DEGs and genes regulated by an upstream regulator. p-values were calculated by right-tailed Fisher’s exact testsSREBF1SREBF2MAPK7SCAPMAP2K5DSCAML1EWSR1-FLI1CYP7A1DSCAMSH3TC2CTNNB1SMAD3WNT3ATGFB1INSIG1LRP6MRTFBFOXO3PDGF BBMFSD2A

Paper: PMC9570376
